Gene lists read by software from the paper's tables and supplementary files (Rummagene). Names were converted to human gene symbols, whatever the organism studied; row order is not kept.

Genes (251): ADAM23, ADH7, ADRA2A, AGR2, ALDH1A1, ALDH3A1, ALOX15, APOD, AQP3, AQP5, AQP9, ARNT2, ASB9, ASPN, ATP12A, ATP6V0A4, BANK1, BCAS1, BLK, BMP2, BTK, BUB1B, C11orf16, C3, CCL2, CCL21, CCL7, CCL8, CCR7, CD19, CD1C, CD1D, CD22, CD37, CD72, CEACAM6, CENPF, CH25H, CHI3L1, CHI3L2, CHL1, CLDN1, CLDN10, CLU, COL10A1, COL17A1, COL1A2, COL3A1, COL4A1, COL5A1, COL5A2, COL8A1, CP, CR2, CRIP1, CRISP2, CRYM, CTSG, CXCL10, CXCL11, CXCL14, CXCL3, CXCL9, CYP27B1, CYP2F1, CYP4B1, DHRS9, DLEC1, DNAAF11, DNAH7, DNAH9, DNAI1, DNAI2, DNAI7, DNASE1L3, DOCK4, DPEP2, DPT, DSG2, EFHC1, EFHC2, EGFL6, ELL3, ESM1, EXO1, EYA1, FCER2, FCGR3A, FGF1, FMO2, FN1, FOLR1, FOXJ1, FOXM1, GABRP, GAD1, GALNT11, GCNT3, GHR, GJA1, GJB5, GNA14, GPR143, GREM1, GZMB, GZMH, HHEX, HOXA10, HOXC6, HSPB8, IFIH1, IFIT3, IFNG, IL13RA2, IL1A, IL23A, INPP1, INSM1, IRAG2, ITGAV, KCNE1, KCNJ5, KCNS3, KIF23, KLF2, KLRB1, KREMEN2, KRT23, KRT4, LAMB1, LCN2, LGALS1, LHX2, LMNB2, LRP4, LTF, LY86, LY9, LYL1, MAL, MARCO, MEF2C, MEST, MFAP4, MMP1, MMP11, MMP12, MMP3, MS4A1, MSLN, MSMB, MUC13, MUC16, MUC4, NBEA, NFE2L3, NME5, NPL, NQO1, NRXN1, OASL, OGN, OLR1, P2RX5, PCOLCE2, PDGFRL, PGLYRP4, PIERCE1, PIGR, PIP, PKP1, PLA2G3, PLA2G7, PLAC8, PLAU, PLXDC2, POSTN, PRC1, PROM1, PRSS23, PTGDS, PTGS2, PTPN6, PTPRCAP, PTPRR, PZP, RACGAP1, RASGRP2, RBBP8, RCN1, RGS13, RHOH, RIBC2, RRAD, RSPH14, S100P, SCGB1A1, SCGB2A1, SCIN, SCNN1A, SCRN1, SCUBE2, SELENOP, SELL, SELP, SERPINB2, SERPINB7, SLC22A4, SLC26A4, SLC27A6, SLC28A3, SLC2A10, SLC6A14, SLPI, SOX4, SPA17, SPAG6, SPAG8, SPARC, SPP1, SRD5A2, SRPX, SSTR2, STAR, STATH, SULF1, TCF7, TCN1, TEKT2, TFF1, THBS4, TIMP4, TMC5, TNFAIP6, TNFSF15, TNFSF4, TNIP3, TNNT1, TPO, TREM1, TTK, TUFT1, UPK1B, USP18, VILL, VPREB3, VRK2, VSNL1, WFDC2, WNT2, ZMYND10
Column: 12672_2025_2932_MOESM1_ESM.txt--features

Paper: PMC12162433
